Paper: PMC9376619
Gene lists read by software from the paper's tables and supplementary files (Rummagene). Names were converted to human gene symbols, whatever the organism studied; row order is not kept.

Column: fnut-09-914638.nxml--Unnamed_0
Caption: with the 2−ΔΔCt method, with β-actin used as a control. Primer sequences are shown (**Table 1**)  Primers used for real-time PCRBcl-2BaxCaspase 3Caspase 9CDK2SCFCDK4GSK3βPCNAβ-actinFAS-LBIDPUMAFasTRAILTRAIL-R1cyclinD1P53P15p21cdc25AGADD45cytcSMAD4FADDCaspase 8DFF45SmacTGFβ
Genes (15): BID CDK2 FADD BCL2 DFFA TCEAL1 KITLG TNFRSF10A BBC3 TNFSF10 PCNA CDK4 TP53 SMAD4 GADD45A
